Paper: PMC8463659 (part 2 of 2)
Source: Rummagene, which extracts columns of genes from supplementary tables. Genes are given as human symbols even where the study used another organism, and not in the table's order.

Column: Table_1.XLSX-Supp_Table_13_miRDBPred-Unnamed_3
Caption: from the local VA medical center and community population (Table 1; complete data in **Supplementary Table 1**)  Click here for additional data file
Genes (1544): BCOR, EEIG1, ZNF597, RAP2C, MDFIC, RPP30, TRAPPC1, MMP10, CCDC88A, RGMA, MYO5B, SYNJ1, FAM167A, EPHA4, ZNG1B, UBXN2A, ATG2B, ZEB2, ACVR1, RNF14, PTPDC1, ERBB3, SNRPD1, CALU, RNF6, EIF4A2, TMBIM6, TMEM170A, RPS6KB1, NAV3, PTPN12, RNF207, ELK3, HECW2, DDX6, LHFPL2, SYTL4, DPYSL3, VPS13C, CSK, ZNF281, ATP2B4, ABCD3, A4GNT, ZSCAN20, TBC1D9, EZH1, ZNF512B, WDR20, PURB, SNAP91, LEMD3, CELSR3, UNKL, DGKH, TRAPPC8, ATP11C, KIF14, ARHGEF12, TGIF2, ITGAV, LTBP1, SOCS6, RBBP8, ADAMTS5, DNAJB9, CD69, CUL3, MYEF2, SRCIN1, LUC7L3, PNPLA4, SEPTIN8, NTN4, BHLHE41, TLCD5, SACS, PXK, ZHX2, ZCCHC10, IL1RAP, RANGAP1, E2F7, KLF5, SESN3, MPHOSPH9, BTBD10, CCAR1, EMSY, ACKR3, SCAMP2, ZDHHC21, USP38, SERTAD2, EGR2, STXBP5, RNF2, RBM27, REV3L, KRT76, USP28, TMEM266, EPS15L1, ATXN1L, MAP3K9, GPATCH8, FMR1, SPIRE1, RPP14, TMEM182, FYCO1, FBXO22, MSI1, IGFBP5, GPR85, GEMIN2, WDR17, TMEM100, FEZ2, AGO4, NEXMIF, RC3H1, IFT81, LASP1, WNK3, PRR15, ARHGAP26, N4BP2L1, ZNF484, PRKACB, FAM76B, EPB41L5, C8orf44-SGK3, GNB2, SYS1, PLCH1, PCDHA13, DAB2, MED12L, ONECUT2, ZBTB4, PCDHA8, PARD6B, ALDH6A1, BICD2, VLDLR, SSX2IP, TMEM236, SOS1, TNFRSF21, MSL2, EYA3, ZFHX4, CABP7, SRGAP1, SLC30A6, ABCG4, CANX, MAP7, PIK3CG, CDC42BPB, SOWAHC, ITGB8, NFE2L2, LDLR, SIX4, EDEM3, MED4, ARFIP1, ARHGAP6, NT5C3A, HECTD2, GTF2A1, ABI1, CS, DNAJC16, ARF4, RNF19B, SBF2, PBX2, NUDT12, COX15, GUCY1B1, WNT1, PIK3R1, SLC16A6, CXCL6, SEMA4B, C3orf70, KMT5B, RRAGD, LCOR, G3BP2, DSC2, FEM1C, CHUK, BAZ2B, NABP1, L3MBTL3, BMPR2, FAM13A, MYCBP2, PPP1R10, YWHAB, GABBR2, RAPH1, TSPAN6, GPC4, DPYSL2, PSD, TJAP1, LPGAT1, ARHGEF11, NAGK, ZNF260, DDX3X, KPNA2, PCDHA10, DUSP9, BRWD1, FAM43A, SSH2, TMEM245, STOX2, IRF9, CC2D1B, SAR1B, PRR16, DRD1, WDR47, TIAM1, CFAP418, BACH2, TMEM127, TOMM70, E2F5, SCHIP1, TET3, ITGA9, HOMER1, CCDC186, NOL4L, PRRG1, ZNF2, KLF7, PAK2, OSTM1, ZFYVE26, DOCK6, PPP1R15B, CBLL1, MAFG, CASZ1, TET1, KLF11, OTULINL, EIF4E, IKBIP, MYT1L, FBXO31, ATF2, FCHO2, ATF1, SEC16A, HLTF, AGFG2, ZDHHC7, ZNF804A, LPP, TP73, SLITRK3, ACYP2, KCNA6, B3GLCT, LIMK1, ALKBH5, INO80D, PHIP, TGFBR3, RUNX2, PPP1R21, ZHX1, GPATCH2L, CENPQ, SMS, SELENOF, TRMT5, STK11, KCNK10, RNPS1, CCND1, ZCCHC2, GRIA3, TMEM167A, ERRFI1, DUSP2, PSIP1, PLAGL1, ZNF451, REEP3, TTC39B, GALNT1, UXS1, PPM1D, REPS2, OPRM1, XRN1, NCKIPSD, SP3, RGL1, CAMTA1, GKAP1, TRIM36, ZPLD1, NEURL3, PARP16, ZNF827, TSPAN2, RBFOX1, VEZT, WASHC3, C1GALT1, SNX27, RBL2, TIMM9, ANKRD55, MMP24, ST6GALNAC6, TMEM265, RBM24, ABCA1, ATAD2, BTBD3, DCP2, PCGF3, MTF1, INO80, SLC17A7, ZDHHC23, WDTC1, RAB14, RTN4, ATP10D, FTO, PIK3C2A, DNMT1, SCN2A, MMP15, DLL1, GLRX5, FOXK2, TRIP10, MFN2, CD47, RASGRF2, CEP97, ADARB1, MAP3K3, CIITA, PTBP2, CHD1, LDLRAP1, SAMD12, RAB30, WFS1, GADD45A, HAUS8, IL6ST, MAOA, CNRIP1, SPRED1, MINDY2, HYPK, ARHGAP12, HSPA8, WDFY4, PDLIM5, CCT6A, FAM199X, LEPROT, METTL25, PIAS1, TM9SF2, RHOC, WDR5B, KLF6, PGM2L1, NR3C2, ELAVL4, RAPGEF5, NMNAT2, LUC7L2, ARID4A, STAM2, PI4KB, KDM7A, CNOT4, EZR, KMT2A, FRS2, TNRC18, ENOPH1, PDE1C, SIRT1, CHST14, SINHCAF, TET2, RBL1, GPAM, PANX2, LYPD6, RAPGEF6, XPO4, MAP3K14, PBOV1, USP24, FAM234A, BRWD3, SLC25A36, CNOT6L, GPR137B, UBE2D3, VASH2, STK39, YOD1, PPP1R9B, CDK6, DORIP1, TRAPPC14, ABCB7, TLNRD1, PCDHA3, IDH1, SOX9, KCNB1, CALD1, ZFPM2, TNRC6B, CPNE3, ADPRH, ZBTB9, SPTY2D1, ABHD2, ARPP19, ZNF275, SERP1, AFG1L, OSBPL11, FBXO48, EVI5, MED9, TRIM59, ADCY2, ATG14, RMND5A, ZXDA, PTPN3, AKAP13, ENTREP2, ZFHX3, HLF, ZBTB44, ZBTB21, MCL1, SESTD1, CLIP4, BTBD7, TLN2, ARHGAP21, MIMS1, PAPOLA, CCDC71L, CMTR2, CLCN6, LIPA, ADAM17, NIPA1, HTR2A, CDK5R1, BNC2, ROCK2, NAPEPLD, ANKFY1, ZBTB14, PIGN, B4GALT6, PIK3CB, ESRRG, PMS1, ERAP1, ZNF280B, ERICH3, ATXN3, ZYG11A, PAIP1, LAPTM4A, AMD1, CAPN15, P2RX4, NEDD4L, SUCO, CDK19, ISM2, ZDHHC1, SUZ12, HERC1, MSR1, ZFAND4, SALL4, DENND10, INTS15, ZFP3, SLC44A5, ZNF521, MAP3K4, SGCZ, MMD, BICC1, TMED7, PPP6R3, MIA3, RAB22A, RUNX3, ZBTB18, BTAF1, KMT2D, CNEP1R1, OTX2, KIAA1191, ST18, IGSF10, MRAS, WDFY3, BAHD1, HAS2, RPGRIP1L, TNFSF13B, GTF2IRD2B, TOPORS, SLC26A4, CMKLR1, GAP43, SNTB2, NRARP, GTF2H1, CBLB, MEX3D, TMEM168, P3R3URF-PIK3R3, YTHDC2, MKRN1, CSTF3, PGM3, AHDC1, PCDHA11, NIN, DDX5, MTPAP, HNRNPUL2, RETREG2, PCLO, CNBP, KBTBD8, HERC4, VMP1, EBF2, SOX5, EPM2A, DAZAP2, GPR6, NSD2, PKD1, SCN1A, MKNK2, CTSK, DERL2, TMEM63B, SMAD5, UNC80, PCDHA5, NPAS2, PCDHA4, ESYT2, GDF5, KIAA1217, BBX, TMEM178B, GNS, CDKL5, ROBO2, DCBLD2, CDC23, UBE2Q2, ANKRD52, PCDHA2, ZBTB41, CAVIN4, BTG3, KMT2B, PHF3, RAB11FIP1, VCF1, NRP1, NHS, CACNB1, LBR, PLPPR1, TMED5, SLC1A3, ZFP91, MYO5A, EPAS1, PPP6R1, LSM11, JMY, MAP3K8, EFNB2, SLC46A3, TNKS2, MXD1, KAT2B, PBX3, TAFA1, HDAC2, ATP4B, KCNJ10, ARID4B, PNPLA6, ATXN7, RUFY2, SLC4A5, MELK, STAT3, RASL11B, SCN2B, SCN3A, MUC13, ADIPOQ, FAM168B, AZIN1, GPCPD1, CLOCK, PIAS2, PRRC1, HIF1A, DNAJC27, PRDM6, PCDHA12, OSBPL8, TGOLN2, USP3, MRPS18C, ISM1, ZNF711, MFSD8, NR2C2AP, USP48, MLLT10, CNOT7, SPINK7, UQCC6, FBXL5, KDM5A, ANKRD17, TAGAP, POU4F1, TGFB2, CNOT12, LYRM7, NPAT, INAFM2, SLC2A1, IPMK, PLEKHA3, CYP1B1, NCOA1, TPRG1L, MAP10, MINK1, ANKRD11, HYCC2, CNTNAP2, RNF19A, IRF2BPL, GPATCH2, IQSEC2, AKTIP, AGTPBP1, DSG2, FXR1, PFKP, RNF128, SIRT7, MMAB, SGMS1, EDEM1, CC2D1A, PPM1B, PCDH7, PDS5B, B3GAT1, DCUN1D4, PCDHA6, PLAG1, ENTPD4, LEPROTL1, MPZL2, SLC2A13, RGS7BP, PCDH11X, ENPP5, ANKRD13C, SPATA13, ZNF516, CRYBG3, FAM227A, AMPH, NRK, JAKMIP2, BRD10, USP9X, MNT, RAB31, IRF1, MIDEAS, MARCHF8, NEMF, KCMF1, RETREG3, TLE4, NPLOC4, VDAC2, BTF3, RMI1, SLC24A2, TBP, PEAK1, TBC1D8B, RALBP1, CCDC141, CDKN1B, PCBP4, MTCL1, PSG3, ING2, TRPV6, KLF4, RAB8B, MRGPRX3, HAPLN1, VHL, TUT4, CEP85L, SEMA7A, KIAA0513, ETNK1, FTHL17, UEVLD, FLI1, NAT14, AVL9, SLC35G1, CEP170, PSMD12, RNASEH2B, LYSMD2, GEMIN5, SLC4A4, USP32, DENND6A, CRY2, RUFY3, ATXN7L1, DAAM1, ATG16L1, DOCK4, FOXJ3, SRSF11, CUL5, PIP4K2A, CNTNAP3B, ERC1, PLXNB1, FNDC3B, ROBO1, ADCYAP1R1, CALM1, ATP2A2, MTX3, ANGEL2, SQSTM1, NCKAP5, KCTD16, ARID1B, NEURL4, ATL3, ZNF148, ADAM22, PEX13, ABHD6, POM121, GRAMD1A, TMEM164, ELK4, KAZN, MACROH2A1, EREG, ITGA5, HTR5A, ITPRIPL2, ITPK1, JAKMIP3, ARAP2, MAP3K2, XRN2, PPP1R3B, LMO3, SIPA1L2, FAM91A1, SCAMP5, MMP13, NKIRAS1, RAD51AP1, NPEPL1, JARID2, NFIB, BTN3A1, TOP2B, TRIM3, GNAO1, CAMSAP2, SLC33A1, TM2D2, ASF1A, RGS22, FSAF1, SKIDA1, OSR1, CLTA, PTEN, ANO6, ENPP4, PCDHAC1, FBXW7, STRBP, U2SURP, FOXF1, NFIC, KANSL1, HOXC8, DIPK2A, BCL2L11, PRKCZ, MOSPD1, DR1, CNGB1, MIS12, TGFA, CLMN, ANXA4, PTHLH, EGFL8, PAM, FNBP1L, SLC4A8, RBM12B, ZNF25, GCSAML, FERMT2, UBE2G1, SETD5, ATP8A1, KIF2A, ZNF713, BNIP2, BOLL, EPC1, USP33, GABRB1, CD274, KCNC1, OTUD6B, ATRX, STRN3, RBBP7, EP300, ARHGEF18, HHIP, FZD4, POU3F2, HSPA4, THRA, RSBN1, OBI1, ANKH, NEK7, TRIM50, TP53BP1, TMEM64, SV2B, PDCD1LG2, MTMR14, KIF3B, AP2B1, ARHGEF3, NPTX1, SCAI, DYRK2, CDS1, ST3GAL1, SLC25A24, CROT, ZNF658, CYTH3, TSPAN16, HNRNPM, FAM3C, DNAL1, MDM4, CXXC4, GFRA1, ACSL6, SLC6A1, RFX7, MTF2, NOL4, NHLRC3, ABL2, RSPO2, NBEA, SERF1B, RB1CC1, PCDHA1, ZNF264, ZNF800, CCNG2, PTPN21, SLAIN2, EIF3A, PTPRD, MMP2, ADAMTSL3, CFL2, AAK1, PAK5, FLT1, DICER1, TENT4B, ATP6AP2, INHBB, STAG1, RNF168, RPS6KA5, RLIM, RB1, CERS6, PRCP, PCGF5, PDE7B, IKZF2, TEK, QKI, NHSL3, SALL1, RAB11FIP5, ARHGEF28, PTGES3, DENND4C, KCNN3, NUP35, LARP1B, TGM2, ATL1, SEPTIN2, SFMBT1, NTNG1, FBXL20, NDEL1, FJX1, PTGDR, BEST3, ITGA4, GNB5, RASA1, CREB5, HPS5, LZIC, EPHA5, NNT, ITSN2, RHOQ, ACSL4, AHNAK, ESR1, CD72, TPR, CSF1, STK17B, PDE3B, TRIM37, LRCH1, TRUB1, VSX1, DKK3, ZFR, ALCAM, PPP6C, ROCK1, THUMPD1, BBS5, MOB1B, HACE1, CAPRIN2, PGRMC2, FOXO3, PPP3R1, TSTD2, ARHGEF10, SYNC, MCF2L, ZDHHC9, PAG1, IREB2, ADH5, SH3BP5, PYURF, NREP, NRIP3, TCF20, STRIP2, IQCJ-SCHIP1, SOD2, APOL6, EPHA7, TXNRD1, PCDHAC2, FGG, CNTN4, RPS6KA4, FNIP2, DCUN1D1, ZNF652, NUAK1, ACVR2B, CERCAM, GTF2IRD2, RACGAP1, MTMR9, MEOX2, FAM161A, CLASP2, CADM1, SOS2, PABPC5, OLFM3, FAM76A, BEX2, BCL11B, LATS1, ZDBF2, SSH1, DLG2, ADGRB3, PDGFRA, ZBTB33, LYST, URI1, TP53INP1, SIKE1, TANC1, MLLT6, PIGA, UGT3A1, DMXL1, PCDH15, COL4A1, SLC30A7, LAMA3, ANKRD33B, ELAVL2, SLC41A1, VSIG1, SULT1C4, MOSMO, CCL28, SKAP2, MEX3C, ALS2, AFG2A, UBE3C, SRPK2, DYNC1LI2, HACD3, C2orf69, SZRD1, FSD1L, OXR1, APCDD1, ZNF569, TENM1, ZYG11B, ARMC8, OCRL, KATNAL1, HNRNPH1, LRIG1, CFHR5, B4GALT5, PRR14L, RAPGEFL1, NF1, B3GALT2, PITPNA, EIF1, CDK13, ZNFX1, PTBP3, ENTPD1, CELSR1, PRICKLE2, SUSD6, CYBRD1, MIER1, CD300LF, RORA, RAB10, PIKFYVE, EHMT1, RAB5B, S1PR1, ARL8B, LRRC58, TNFAIP1, USP46, AGFG1, DDHD1, KIF26B, MEF2A, TSG101, HS3ST5, PCNA, RCCD1, PLAGL2, ADGRF5, TTPA, DMD, VMA21, ZNF704, SESN2, TBC1D8, ARL6IP1, ENPP2, MAGI3, BRMS1L, LHX6, ARRDC3, SMOC2, TNPO1, MPL, MFAP3L, PDE10A, MTMR10, ITPRID2, C2CD2, DUSP1, GAB1, UGGT1, TFRC, SNN, CORO2B, ADAMTS15, ZNF681, OLIG3, SLC24A3, SLC26A7, WAPL, SECISBP2L, GABRG1, ZMYND19, SMNDC1, MACIR, PHF6, SOX11, RASSF8, RGMB, CASP7, KDELR3, INPP5K, EFCAB9, GNPDA2, TRDN, EFCAB14, RAB27B, SNX16, ADAM9, ZDHHC17, ARHGAP1, ZNF202, SGCB, ANKIB1, NOG, JPT1, CACNG2, ABHD5, UCP3, EPS15, SNX8, GRID2, PCBP2, ZFX, ARID2, TMED4, SIK1, SAP30L, GPRC5A, PFKFB3, DUSP8, RPS6KA6, CHD5, ZNF229, GPR137C, RICTOR, WASF1, FRMD6, PLAA, TPBG, ZNF333, PPM1G, SREK1, ZBTB20, PHF20L1, APP, CNOT6, SLC49A4, RAD54L2, SYN2, SALL3, TEAD1, ORMDL3, UTP23, TNRC6C, RAB34, TAF9B, PLEKHB2, ZNF821, ATP11A, USP31, FAM13C, LIMA1, VANGL1, NVL, MCC, EGLN3, PCBP1, TAOK1, NEUROG1, PHF20, PIGS, SSR1, PKD2, ANKRD50, EOGT, FAM169A, SPPL3, CALHM5, HS3ST3A1, PRKCA, SEC62, PAPOLB, WAS, EIF5A2, MITF, CHP2, EPN2, CHSY1, CSDE1, NOVA1, NCOA3, PEG10, C4orf51, GPR63, SLC16A9, MASTL, NDUFC2-KCTD14, CREB1, CCDC6, ACVR1C, PRKAG2, OSM, CCKBR, F3, CHRM2, LRRTM3, STK38, RPL31, CDH20, UHMK1, TRAK2, NPTN, MYLIP, TNRC6A, KIAA0232, AKT3, SNX18, TGS1, GLIS3, SKIL, PLXDC2, ERBIN, FGD5, NHLRC2, CCDC34, WDR37, BRPF1, FGD4, PGM5, TBL1XR1, CNR1, SPOPL, MAP4, PXYLP1, PIK3R3, CEP55, GUCY1A1, SAMD8, ZNRF1, CCNYL1, ATP12A, RORC, ZNG1A, TDG, TMEM33, FAM117B, MAFB, APELA, TAB2, COL11A1, STYX, NANOS1, UBAP2L, ZBTB7A, SLCO4C1, MAPK1, CTTNBP2, DCC, NME7, RASD1, PCDHA7, MIDN, ATF7IP2, FBXO21, UBE4B, PAN3, ZNF91, FBN1, CDCA4, DPYSL5, RNF217, PRKAA1, COMMD3-BMI1, PTPN4, AMIGO2, ZEB1, SH3PXD2A, PHACTR2, ZFYVE9, SGIP1, RAD23A, HBEGF, TRPM7, MED28, SUB1, AEBP2, GOLGA1, SCN9A, RRAS2, ANKRD29, HBS1L, KLHL2, MECP2, LRRC41, KLF9, SEMA6A, VPS37A, TMEM54, PLXNA1, MAP2K1, PLP1, TMX3, NFAT5, ALKAL1, ETV1, ZNF236, DTD2, TXNIP, REST, RNH1, FAM219B, ULK1, WDFY2, TMEM138, MTMR3, GPR22, ATRNL1, MRPL35, PPTC7, GPM6A, RSRP1, SS18, TBC1D20, SERBP1, CNTN1, TAOK3, TRMT10A, SGK3, SLC25A28, LRRFIP1, ZNF367, SMAD4, FZD3, NR2C2, GRM3, ZBTB8A, SLC6A11, NFATC2, FAM149B1, AMER2, CSRNP3, AP4E1, TGFBR2, PRNP, SCML1, SMOC1, OTUD4, TMEM106B, CXCR4, LRPAP1, SERINC5, ELAVL1, BMP3, FAT2, GOSR1, CHCHD7, CDC37L1, CENPK, TOP2A, PCDH10, GXYLT1, PGBD5, MIER3, CMPK1, ADAM23, CALB1, RRM2, CPNE8, ADSS2, SLC25A44, MAPRE3, CTSA, TSPAN9, DIDO1, STARD13, ZC3H12C, NR2C1, FBXL3, MYNN, ZNF280C, GMFB, UBR2, SLMAP, ARK2N, H2AZ1, KANSL1L, TMEM9B, TMEM169, TFAM, STX16, KRTAP4-1, KIF23, MAPK4, KLHL15, LRRC55, FBXO9, SDE2, GABPB1, MYO1B, USP6, UNK, DENND5B, NLK, TRNAU1AP, PHF12, SYNDIG1L, LMTK2, ARNT, TRIP11, AKAP11, VASP, TENT2, SOX4, KLHL28, CDC14A, CCN2, AKAP1, SERF1A, KCNK2, LIN28B, WNT10B, SPIN4, ADCY3, ADAM10, ADAMTS19, NAA30, HEG1, E2F1, NACC2, ATXN1, IL15, RGS3, CEP120, BAMBI, PHC3, AGO1, SLC40A1, PEX5L, SLC22A23, HBP1, NIBAN1, MACF1, FAT4, CPEB4, PITPNM2, LHFPL1, RNF38, ZFYVE28, CAND1, CYB5R4, LRP8, GPD2, CHD7, LRP2, BRI3, KAT7, CENPH

Column: Table_1.XLSX-Supp_Table_13_miRDBPred-Unnamed_6
Caption: from the local VA medical center and community population (Table 1; complete data in **Supplementary Table 1**)  Click here for additional data file
Genes (1273): ERBB3, GPATCH8, SEC14L2, WNT1, THOP1, TSHZ1, DIP2A, ATP6AP2, RASD1, CASD1, MAP3K3, NOL4L, MMP10, ZNF451, ADCY3, HCN3, CALHM5, MPHOSPH9, ASIC1, ANKRD50, CD300LF, PRKD3, UBE2D2, SPRED1, CDKL5, SYNJ1, RFXANK, RAB12, DGKE, RAB3D, WDFY3, KDM5A, SECISBP2L, SYNC, NSD3, ITGB8, BCL2L11, ZSWIM6, BPTF, NFIA, IER2, RBM7, RBBP8, ZNF804A, DBF4, MIA3, BRD10, KMT5C, UCK2, SLC24A3, GLRX5, NREP, CCDC88A, IDH1, SIK1, PIKFYVE, RAPGEF5, FAT3, LRIG1, RB1, TGFBR2, AMD1, IGFBP5, PRUNE2, JADE2, TNFSF4, DSEL, CCKBR, CSF1, LARP1B, ATF1, CCPG1, PPP4R3A, M6PR, WDFY4, PPP1R10, SAP30L, SMS, LDLRAD4, MOSPD1, C8orf44-SGK3, BRPF1, ERICH3, ANGEL2, AGFG1, DPYSL2, BNIP2, SYDE2, VGLL4, PSAP, NLK, KLC1, LSM11, IL6R, RAB34, MRGPRX3, ATG16L1, DDX5, SLAIN1, SPATA13, KMT2C, EP300, PLAA, WDR20, ARHGAP21, CBLN4, CUL5, SIX4, NRBF2, PDE1C, OSBPL9, NEUROG1, TRIAP1, NCKAP5, ABCC5, AKIRIN2, PURG, GPRC5A, NACC2, CERS6, ARK2N, MAP3K4, ARL6IP1, NOL4, PLAGL2, ENPP4, INTS7, LFNG, CCNJ, NR3C1, LHFPL1, B4GALT6, ANKRD42, REST, DMXL1, PGM5, PHACTR2, PRSS35, ARRDC3, SLC26A6, PYURF, PTHLH, ADAM23, PTPRG, BACH2, MAPK12, ACSL6, PPM1G, SCLY, ATP6V1B2, PADI2, KCTD16, E2F5, IMPDH1, ALKAL1, HCFC2, NHS, DOCK6, PMEPA1, KCNA4, SUZ12, EGLN3, SOS2, ZNRF3, MITF, GEMIN2, FRMD6, RBAK, CDC14A, EIF4EBP1, MAP3K11, ETNK1, DYNLL2, NEU1, SPO11, MAP3K12, TJAP1, ABCA1, RGS7BP, KLF5, RHOQ, CRB2, C1orf210, ZBTB37, SRF, CNGB1, SLC6A6, BAZ2B, UBE4B, ZBTB20, GOLGA5, FAM91A1, CAND1, RORA, KAT7, TBC1D1, ADCY2, BMP3, SBNO1, CD69, KDM2A, LCLAT1, SNN, MEMO1, G3BP2, NDUFA2, CD72, FAM168B, RUNX3, UBAP2L, USP2, NUP210, CANX, ARHGEF26, ZNF551, NPTN, HOMEZ, NAT14, CCDC126, VSIG1, CLTC, PAN3, APPL1, LRRTM2, ZNG1A, BAG4, CD2AP, BMF, KLF7, ZBTB4, NRARP, NIPA1, PAM, SALL4, RANGAP1, ACVR2B, C6orf47, CHD1, UBXN2B, PDZD11, WNK1, IL1RAP, YY1, DUSP1, ANAPC16, ARHGEF12, VDR, ZNRF1, PRNP, ABRAXAS2, BAG5, ITGA5, EMX2, FERMT2, BTBD10, LDLR, ARFIP1, OTUD4, PITPNM2, PBOV1, BLCAP, ADGRB3, MYT1, SCN3A, PCDH15, ZNF691, TRDN, MSRB3, MAP6, NECTIN3, DLL1, SLC37A2, TAFA1, CDKN1B, KIAA0232, KCNA6, HIC2, SERINC3, TBC1D8, PLEKHM3, SNIP1, ARHGAP1, OSBPL11, CLCN6, LIN28B, POU4F1, PPARG, SYVN1, DLC1, USP38, NT5C3A, NVL, EREG, GPD2, TDG, ENPP1, TXNIP, RAB14, MCL1, E2F7, HOXA3, AKAP1, PIK3C2A, PTPN4, GRM3, MKNK2, BCL2L14, SERBP1, TNFAIP3, FBXO9, RNF145, ADGRF5, LGI2, CNTN4, AKAP11, KLF4, EPB41L5, C19orf38, CYTH3, MAPRE2, YTHDC2, F3, PHAF1, MTCL1, LUC7L3, SLC46A3, CCNY, AGO1, HPRT1, RETREG2, MIGA2, TSC1, ABCB7, PHF20, SCARB1, TMPRSS13, KIF14, CREB5, STAG1, TGOLN2, FLVCR2, LPGAT1, RASGRF1, CNR1, EIF3A, ELK3, UBE3B, RRAGD, BRI3, ORC3, DCC, KRT76, SEMA4F, EDEM1, NHSL3, TLN2, C11orf21, ZFYVE1, LRRC10B, FREM1, UBA3, ITPR1, ROBO2, GTF3C3, ROCK1, PRKCA, SULF1, FOXO3, KCNN3, AGO4, DCUN1D3, MMP15, INO80D, MAFG, ATP4B, RNF216, HHIP, VTCN1, SMARCD2, NCOR2, MID1IP1, LRRC8B, DIAPH3, BTF3L4, SGCB, MYO18A, LMTK2, FEM1C, MAML3, SPOCK1, MAP3K20, MDM4, CC2D1B, MLLT10, SETD5, RABEP2, CDC42BPG, RALGPS2, RAB5A, SESN3, SKIDA1, SEL1L, GANC, MMP11, ZCCHC8, SLC25A15, IER3IP1, RETREG3, NFAT5, UCP3, BAK1, STARD13, SLC16A6, CALML4, DYNC1LI2, SHANK2, OLIG3, RTCA, TRIM59, TMEM266, RTN4, FAM76B, LRP12, ADAM22, LRP4, DIPK2A, RPS6KA1, MARF1, WAS, KIAA0319L, YWHAB, QKI, ATP8A1, LBH, FMC1, CALU, INAFM2, LSMEM1, ISM1, NKAPD1, TFCP2L1, PPP1R37, YBX3, SAMTOR, AMIGO2, ZSWIM5, LRP8, HAPLN1, CTSA, EOGT, FBXO42, DUSP9, MBNL1, BAHD1, CASZ1, KDM7A, VCF1, HBEGF, CENPK, GAREM1, DPYSL3, SRSF11, MAP3K10, NCKAP5L, RO60, ARL8B, RREB1, ALCAM, NFE2L2, WEE1, MBD2, BTBD7, SESN2, ADAM9, ETS1, KDM4C, GPR65, SESTD1, LTBP1, CPEB1, CSMD1, ZYG11A, RACGAP1, ZSCAN29, PLEKHA8, OSBPL6, TMEM120B, PRKRA, TMEM135, MUC13, TSEN54, GPATCH2L, BHLHE41, ITPK1, RNF38, GRID2, SLC2A4RG, CLMN, HECW2, ZNF684, PSD, NHLH2, NPAT, TRIM50, FOXF1, SYBU, JARID2, ZNF521, TRIM71, TMCO1, TMEM182, EPN2, TEX2, PGRMC2, MAP3K1, DUSP6, TRNAU1AP, SEMA4D, KLF6, VPS13D, PRKAA1, ZNF827, TMEM54, KHNYN, RASSF3, RBM25, SLC4A4, NECAB3, SIPA1L2, NCOA1, TRAK2, NRXN1, BCAN, IGSF11, LCORL, MIGA1, MYCBP2, IST1, DAAM1, TRAF6, SLC6A1, DBT, SERTAD3, LEPROTL1, TMEM132E, IRF2BPL, VPS36, HIVEP2, ARMC8, PCNX1, TRIM2, NXPE4, MRAS, SMOC1, CLCN3, MBOAT2, USP8, RASSF8, ARF4, RABL6, TMEM64, PTP4A1, FYN, COL4A1, RMND5A, TAF9B, TGFBR1, GTF2H1, UBE2D3, MSI1, SEL1L3, SFMBT1, BRWD1, CASTOR2, KIF21A, MBNL3, NOVA1, ERBIN, IL16, UBE2R2, SLC6A17, PEX5L, E2F2, PGAM5, SLC38A9, SLC35G1, BTG1, MICB, ABHD6, FBXO28, MAP3K13, STK17A, TOMM40, ATAD2B, TNFSF13B, WDR47, ZBTB7A, WNT10B, PPP1R15B, XKRX, ABCC4, FRMD5, IRF4, KCNIP3, MEF2A, ZCCHC14, MITD1, DAZAP2, KIAA1191, PAFAH1B1, BTG2, PRRC1, TMEM170A, SLC35A4, APCDD1, CLTA, TLCD5, MOSMO, DDHD1, TMEM164, DYNLT3, GPM6A, XPO4, LRRC58, ZDHHC23, MACIR, ZNF543, MAPK1, SMAP1, AAK1, FMO2, DRAM2, SEC16A, PLP1, COL11A1, TGS1, FUT4, SLC68A1, GJC1, ITGA9, KCNK2, LIN28A, AZIN1, INPP5K, EBF3, ATP2B4, AMER2, EIF4E2, MAP2K1, SSR1, IL31, EBF4, PAK6, BNIP3, CDR2L, VPS4B, NRP1, MB21D2, INSIG1, VDAC2, AEBP2, ARID3B, MEOX2, ZNF800, DENND4C, PHF3, CYP24A1, ATP10D, TUT4, RBM12B, EIF2B5, BTBD3, ADAM12, SNX5, VCPIP1, ASXL2, RALBP1, NFATC2, SEMA4C, EXOSC3, MIDEAS, S1PR1, ERCC4, ZNF862, FOXF2, BKGD, SZRD1, PHF14, AHDC1, ABHD3, NPL, CYB5R4, TMED7, LY75, CCDC34, MMD, ZNF81, DDX54, PHF12, MMGT1, DCBLD2, TNRC6A, KMT2A, ACBD3, NPNT, SBF2, SLC25A35, AIFM1, TGFB2, ZFYVE26, KCNA1, MFSD6, VPS37A, PDE7A, ARID2, FBXO34, EFNB2, SH3TC2, KIAA1217, MED12L, SNX18, CASP7, LDAF1, SCN2B, ACER2, KCMF1, MECP2, MAF, FOSL1, CACNG2, ST18, OSBPL8, SALL3, ESR1, METTL25, TACC2, KCTD15, TLL1, MTMR14, FAM161A, ST8SIA5, FZD6, TSNARE1, SGCZ, PPP6R2, CHTF8, ZBTB34, ERRFI1, TOR2A, PCDH7, MAMDC2, MNT, ADAM10, CCDC71L, CBX6, DCUN1D4, FBXO48, NMNAT2, IGF1, NR6A1, ZFYVE9, ZNG1B, GARIN2, ISCU, CRACD, SLC67A2, SMURF1, SRSF2, CCN2, DPH2, PPAT, RBM24, NT5DC1, DDX6, SSTR3, HBS1L, CDH2, TOGARAM1, NTNG1, KCTD21, CS, MTMR9, LHFPL2, MLLT6, PDIK1L, INHBB, USP28, EPS15, SYS1, CDH5, DNMT1, MDFIC, SYN2, CPEB3, MED9, DENND10, MTMR10, KLF13, RASGEF1A, SEPTIN8, FXR1, TTC7A, RBM27, TRPC3, INO80, PDK3, ROBO1, PCDH10, PTBP2, ZNF3, BMPR2, IRF1, CDC37L1, SLC44A1, DSG1, MPL, KRTAP4-1, ITGA8, PIK3CB, SCUBE3, TMEM106B, SNX2, LGALSL, NCKIPSD, CPSF6, FAM227A, BRWD3, ANKIB1, ADCYAP1R1, SPATA31D3, SUV39H1, ACHE, RCC2, RAPGEF4, SPRY4, CBLB, CALM2, EPAS1, NEURL4, HECA, OTUD3, RAD51B, DIRAS1, CEP55, B4GALT5, ZCCHC2, MIS12, RALGDS, MXD1, ULK3, ING2, PPP6R1, RBM20, TGFA, DENND6A, STIM2, DCP2, ARNT, JMY, SEMA4B, SPTB, CADM1, ATP11A, VMP1, RNF149, CCDC6, CDS1, DYRK2, CNOT7, HDAC2, UBE2G1, G0S2, TSPAN6, RSPO2, CACNB3, TMEM161B, FIBIN, POU3F2, DLG2, SNX27, PPP2R5C, ABTB1, DIS3L2, ENPEP, CPEB4, NFIB, MFHAS1, SSH2, HSPA8, NCAN, ZNF821, DTX4, TLE3, ARID1B, ARHGEF4, RC3H1, ACBD5, CDK5R1, ZMAT3, FSD1L, MELK, FSTL5, KRTAP26-1, PPP1R9B, DHX33, CIITA, FMR1, CNOT6, GAP43, SOX5, DNAL1, ZFP3, HIF1AN, ZNF704, SATB1, KLHL3, TIMM9, KLC2, SANBR, GDF5, KCNS3, DOCK3, USP33, MIER1, SULT4A1, PIP4P2, PREX2, ALDH6A1, MAP3K9, PRICKLE2, CLCN5, SGIP1, RTN1, SARM1, MTF2, ADAMTS19, SS18, NHERF4, UBR7, HOXC8, CCT6A, RFX7, AP3M1, RAP1A, STOX2, EVA1A, USP31, ZNF594, CHUK, MCTP2, SLC7A1, HOMER1, TRIM9, TENT5A, SLMAP, ITPRIPL2, ACSL4, SKAP2, TMEM168, SRGAP1, ZEB2, PTGES3, FAM43A, SH3BP5L, POM121, ANXA4, PPFIA2, LBR, EYA3, TMEM63B, ARAP2, CFL2, AP4E1, ESRRG, SLC39A9, DLG5, YTHDF2, MET, ABHD18, HNRNPH1, STON2, EIF1AD, PIGA, SEMA6A, TEK, MXD4, ELAVL4, GPR137C, ACSL1, PLCB1, HINFP, C2orf15, LRRC41, SAMD8, SNPH, CYSLTR1, ABCD3, GTPBP8, ELAVL2, NME7, NPEPL1, C1orf74, FRZB, EDN1, NPTX1, GALNT14, TMTC2, CEP170, GGA2, TMOD2, SLC26A4, ZNF107, THSD7A, TANC1, WDR5, ATXN7L1, CGGBP1, MFF, WDR5B, PIGS, FEZ2, MAOA, MAFB, ZDHHC7, SLC25A28, TBX4, CYP1B1, MRPS18C, MORC2, CSDE1, OBI1, SPPL3, ALS2, PLXNB1, TTPA, ZNF652, FAM234A, PEAK1, TBL1XR1, FRS2, GCNT1, DICER1, PRKAG2, STX6, ZSWIM4, ADAMTS5, ZNF516, PXDC1, SNX31, SLC71A2, UBE2W, ALPK3, ORC2, SYT6, TMEM178B, TMEM50B, TANC2, RPL31, CGN, A4GNT, EFCAB9, CHST1, TMEM9B, ULK2, MTF1, TMOD1, RFX3, OLFML2A, TJP1, PMM2, BLZF1, GJA1, MEX3C, NOG, USP13, ITSN2, ADAM17, PRTG, PRDM1, PEG10, STX16, FASTK, SLC25A44, NALF1, LIPA, SIRT7, ZKSCAN5, FBXL5, MSMO1, ZHX1, USP32, MYBL1, TRMT5, RPL28, RPP14, LMLN, SLC1A3, AR, SGK3, CAMSAP2, MRPL35, ATG14, BOLL, RICTOR, UBR2, RPS6KA5, TES, UBN1, KIF13A, LACTB, SPATA31D4, PPME1, SPTY2D1, CELSR3, SIRT1, ADAM28, TNRC6C, ADAMTS15, WARS1, RASA1, ZNF80, LRP2, HSD17B4, RUFY3, JADE1, ZBTB18, TBC1D16, ZNF385A, PI4K2B, PHACTR3, SUN1, NABP1, ATP12A, IL15, HS3ST5, EPC2, CENPO, CLIP1, TLE4, SOX11, SH3D19, CELSR1, TGIF2, RPS6KB1, ZNF680, KCNK10, LONRF3, RASGRF2, LRRFIP1, RAP2C, CABP7, R3HDM1, ENPP5, SCN9A, RMI1, CACNB1, SOD2, SGPL1, ANKRD33B, SPEN, TOMM70, CYP2U1, GPCPD1, DCAF8, SLC30A6, H2AZ1, RAD54L2, RAPGEF6, POP7, SLC2A1, L3MBTL3, TET3, CDC42SE1, SALL1, RAI2, LYSMD2, MAN1B1, PGM2L1, NIPAL4, FIBP, UHMK1, SPART, CHSY1, HEG1, CNOT4, SOCS5, HNRNPM, SERP1, SAR1B, USP48, CDK19, NRBP1, FAM167A, CUL3, ZNF555, QSOX2, ZNF609, ATXN1, CCDC141, ESRRA, MGST3, RYBP, KBTBD8, FBN1, LEMD3, SPHK2, PSMD12, CEP85, PNPLA6, ZDHHC17, DNAJC16, CBLL1, CHD5, SNAP91, NR2C2AP, RGMA, CHD7, GADD45A, STRN3, RUNX2, KIAA1614, MMP13, SAMD10, FBXW4, FUT9, GRB10, TFRC, UBB, WDR33, GMFB, CPNE4, EPM2A, SPATA2, ACVR1, DUS1L, TENT2, LRP6, LYZL6, USP9X, PCTP, NEXMIF, CDH20, MACROH2A1, AVL9, TAF5, SLITRK6, CREBBP, NRCAM, ADCY1, BTAF1, NBEAL2, PRKCZ, CAPRIN2, ERP44, BICC1, ZNF217, BAP1, EPO, TMEM250, SIRAL2, ELFN1, CBFB, ASF1A, FBXL20, CBY1, ARHGAP12, HOXD1, TLCD3A, C1GALT1, PRKACB, SLC26A7, CNTNAP3B, PPIL2
